Paper: PMC4372357
Source: Rummagene, which extracts columns of genes from supplementary tables. Genes are given as human symbols even where the study used another organism, and not in the table's order.

Column: pone.0116477.s011.xlsx-Table_S8-Table_S8_Overlap_of_colorectal_cancer_risk_genes_with_cancer_somatic_mutation_genes
Caption: overlap was observed in genes associated in non-hematological cancers (5/6, P = 2.41E -05) (**S8 Table**)  Overlap of colorectal cancer risk genes with cancer somatic mutation genes.(XLSX)  Click here for additional data file
Genes (500): ABI1 ABL1 ABL2 ACKR3 ACSL3 ACSL6 AFDN AFF1 AFF3 AKAP9 AKT1 AKT2 ALDH2 ALK AMER1 APC ARHGAP26 ARHGEF12 ARID1A ARID2 ARNT ASPSCR1 ASXL1 ATF1 ATIC ATM ATP1A1 ATP2B3 ATRX AXIN1 BAP1 BCL10 BCL11A BCL11B BCL2 BCL3 BCL6 BCL7A BCL9 BCOR BCR BIRC3 BLM BMPR1A BRAF BRCA1 BRCA2 BRD3 BRD4 BRIP1 BTG1 BUB1B CACNA1D CALR CAMTA1 CANT1 CARD11 CARS1 CASP8 CBFA2T3 CBFB CBL CBLB CBLC CCDC6 CCNB1IP1 CCND1 CCND2 CCND3 CCNE1 CD274 CD74 CD79A CD79B CDC73 CDH1 CDH11 CDK12 CDK4 CDK6 CDKN2A CDKN2C CDX2 CEBPA CEP43 CHCHD7 CHEK2 CHIC2 CHN1 CIC CIITA CLP1 CLTC CLTCL1 CNBP CNOT3 COL1A1 COX6C CREB1 CREB3L1 CREB3L2 CREBBP CRLF2 CRTC1 CRTC3 CSF3R CTNNB1 CYLD DAXX DDB2 DDIT3 DDX10 DDX5 DDX6 DEK DICER1 DNM2 DNMT3A DUX4 EBF1 ECT2L EGFR EIF4A2 ELF4 ELK4 ELL ELN EML4 EP300 EPS15 ERBB2 ERC1 ERCC2 ERCC3 ERCC4 ERCC5 ERG ETV1 ETV4 ETV5 ETV6 EWSR1 EXT1 EXT2 EZH2 EZR FANCA FANCC FANCD2 FANCE FANCF FANCG FAS FBXO11 FBXW7 FCGR2B FCRL4 FEV FGFR1 FGFR2 FGFR3 FH FHIT FIP1L1 FLI1 FLT3 FNBP1 FOXA1 FOXL2 FOXO1 FOXO3 FOXO4 FOXP1 FSTL3 FUBP1 FUS GAS7 GATA1 GATA2 GATA3 GMPS GNA11 GNAQ GNAS GOLGA5 GOPC GPC3 GPHN H3-3A H3-3B H3C2 H4C9 HERPUD1 HEY1 HIP1 HLF HMGA1 HMGA2 HNF1A HNRNPA2B1 HOOK3 HOXA11 HOXA13 HOXA9 HOXC11 HOXC13 HOXD11 HOXD13 HRAS HSP90AA1 HSP90AB1 IDH1 IDH2 IGK IGL IKZF1 IL2 IL21R IL6ST IL7R IRF4 ITK JAK1 JAK2 JAK3 JAZF1 JUN KAT6A KAT6B KCNJ5 KDM5A KDM5C KDM6A KDR KDSR KIAA1549 KIF5B KIT KLF4 KLF6 KLK2 KMT2A KMT2C KNL1 KRAS KTN1 LASP1 LCK LCP1 LHFPL6 LIFR LMO1 LMO2 LPP LRIG3 LYL1 MAF MAFB MALT1 MAML2 MAP2K1 MAP2K2 MAP2K4 MAX MDM2 MDM4 MECOM MED12 MEN1 MET MITF MLF1 MLH1 MLLT1 MLLT10 MLLT11 MLLT3 MLLT6 MN1 MNX1 MPL MRTFA MSH2 MSH6 MSI2 MSN MTCP1 MUC1 MUTYH MYB MYC MYCL MYCN MYD88 MYH11 MYH9 NACA NCOA1 NCOA2 NCOA4 NDRG1 NF1 NF2 NFE2L2 NFIB NFKB2 NIN NKX2-1 NONO NOTCH1 NOTCH2 NPM1 NR4A3 NRAS NSD1 NSD2 NSD3 NT5C2 NTRK1 NTRK3 NUMA1 NUP214 NUP98 NUTM1 NUTM2A NUTM2B OLIG2 OMD P2RY8 PAFAH1B2 PALB2 PATZ1 PAX3 PAX5 PAX7 PAX8 PBRM1 PBX1 PCM1 PCSK7 PDCD1LG2 PDE4DIP PDGFB PDGFRA PDGFRB PER1 PHF6 PHOX2B PICALM PIK3CA PIK3R1 PIM1 PLAG1 PML PMS1 PMS2 POT1 POU2AF1 POU5F1 PPARG PPP2R1A PRCC PRDM1 PRDM16 PRF1 PRKAR1A PRRX1 PSIP1 PTCH1 PTEN PTPN11 PTPRC RABEP1 RAC1 RAD21 RAD51B RAF1 RALGDS RANBP17 RAP1GDS1 RARA RB1 RBM15 RECQL4 REL RET RHOH RMI2 RNF213 RNF43 ROS1 RPL10 RPL22 RPL5 RPN1 RUNX1 RUNX1T1 SBDS SDC4 SDHAF2 SDHB SDHC SDHD SEPTIN5 SEPTIN6 SET SETBP1 SETD2 SF3B1 SFPQ SH2B3 SH3GL1 SLC34A2 SLC45A3 SMAD4 SMARCA4 SMARCB1 SMARCE1 SMO SNX29 SOCS1 SOX2 SPECC1 SRGAP3 SRSF2 SRSF3 SS18 SS18L1 SSX1 SSX2 SSX4 STAG2 STAT3 STAT5B STK11 SUFU SUZ12 SYK TAF15 TAL1 TAL2 TCEA1 TCF12 TCF3 TCF7L2 TCL1A TENT5C TERT TET1 TET2 TFE3 TFEB TFG TFPT TFRC THRAP3 TLX1 TLX3 TMPRSS2 TNFAIP3 TNFRSF14 TNFRSF17 TOP1 TP53 TPM3 TPM4 TPR TRA TRAF7 TRB TRD TRIM24 TRIM27 TRIM33 TRIP11 TRRAP TSC1 TSC2 TSHR TTL U2AF1 USP6 VHL VTI1A WAS WDCP WIF1 WRN WT1 WWTR1 XPA XPC XPO1 YWHAE ZBTB16 ZMYM2 ZNF331 ZNF384 ZNF521 ZRSR2

Column: pone.0116477.s017.docx-0-A_list_of_drug_target_genes
Caption: target genes corresponding to approved, in clinical trials or experimental drugs for human diseases (**S14 Table**)  A list of drug target genes.(DOCX)  Click here for additional data file
Genes (123): ABL2 ACVRL1 ADORA2A ADORA3 AKR1A1 AKT1 ALPL AMY2A AR ATP1A1 AVPR1A BDKRB2 BGLAP CA14 CACNA1S CALM1 CD1A CD2 CD247 CD52 CDK2 CDK4 CHEK2 CHRFAM7A CHRM5 CHRNA7 CHRNB2 CKMT1A CNR2 CPT2 CRP CSF1 CSF3R CTSK CTSS DIO1 EPHA2 ERBB3 ESR2 F5 FAAH FCER1A FCER1G FCGR1A FCGR2A FCGR2B FCGR2C FCGR3A FCGR3B FDPS GABRA5 GABRB3 GABRD GABRG3 GBA1 HCRTR1 HDAC1 HDC HIF1A HSD3B1 HSD3B2 HTR1D HTR6 IFNG IGF1 IL23A IL6R ITGA5 ITGB7 JUN KCND3 KCNJ10 KCNQ4 LCK LTA4H MAP1A MCL1 MDM2 METAP2 MIF MMP11 MMP19 MMP23B MPL MR1 MTOR NECTIN4 NPR1 NR1H4 NR1I3 NTRK1 OCA2 OPRD1 PAH PCSK9 PDE1B PDE4B PGF PLA2G2A PLA2G4A PSMB2 PTAFR PTGER3 PTGFR PTGS2 RARG RXRG RYR3 S1PR1 SCNN1D SELE SELP SERPINA1 SERPINA6 SERPINC1 SLC12A1 SLC5A1 SLC6A9 SOAT1 SV2A SYT2 TNFRSF4 TSHR

Column: pone.0116477.s017.docx-0-A_list_of_drug_target_genes_1
Caption: target genes corresponding to approved, in clinical trials or experimental drugs for human diseases (**S14 Table**)  A list of drug target genes.(DOCX)  Click here for additional data file
Genes (125): ABAT ABCB11 ABCC1 ACE ADAM17 ADORA1 ADRA2B ALPG AOX1 APH1B APOB APOH ATIC AVPR1B CA4 CACNA1G CACNA1H CACNA1I CACNB1 CACNB4 CALCRL CALM2 CD28 CHRM3 CHRNA3 CHRNB4 CPS1 CRHR1 CTLA4 CXCR1 CXCR2 CXCR4 CYP11A1 CYP19A1 DPP4 EPAS1 ERBB2 ERBB4 ESRRG FN1 FSHR GGCX GGPS1 GPBAR1 GRIN2A HBA1 HBA2 HDAC4 HNMT HRH1 HSD11B1 HSD17B1 HTR2B IGF1R IKBKE IL1B IL1R1 IL1R2 IL2RG IL5RA ITGA2B ITGA4 ITGAV ITGB3 ITPR1 KCNK2 KCNK3 LHCGR MAP2 MCHR1 MMP25 MPI MPO MTR NAGLU NGFR NOXO1 NPEPPS NTSR2 ODC1 OXTR PARP1 PDE1A PDE8A PDK1 PDXP PLA2G6 PLCL1 POLE4 PPARG PPIB PRKCE PROC PSMD1 PTH2R RAMP1 RARA REN RPS6KB1 RRM2 RYR2 SCN1A SCN2A SCN3A SCN4A SCN9A SCTR SLC6A1 SLC8A1 SMPD4 SRD5A2 SSTR3 SSTR5 STAT1 STAT3 TACR1 TFPI TGFB2 THRA TOP2A TPO TRPM8 TUBA4A TUBD1 XDH

Column: pone.0116477.s017.docx-0-A_list_of_drug_target_genes_2
Caption: target genes corresponding to approved, in clinical trials or experimental drugs for human diseases (**S14 Table**)  A list of drug target genes.(DOCX)  Click here for additional data file
Genes (124): ADA ADH1A ADH1B ADH1C ADRA1D ADRA2C AGTR1 ALB ATP2C1 ATP6V1A AURKA AURKC BCHE BCL2 BIRC5 CACNA1D CACNA2D2 CACNG1 CASR CCKAR CCR1 CCR2 CCR3 CCR4 CCR5 CD33 CD40 CD80 CD86 CDH2 CENPE CHRNA9 CLCN2 CPT1B CSF2RA CXCL2 CXCR3 DCK DRD3 DRD5 EDNRA EGF EIF4E FASN FECH FGA FGF2 FGFR3 FKBP1A GAA GABRA2 GABRA4 GABRB1 GABRG1 GABRR3 GCGR GHSR GNRHR GRIN2C GRM2 GSK3B HPSE HTR1F IL12A IL15 IL3RA IMPDH2 KDR KIT KLK2 MC2R MC3R MC4R METAP1 MME MMP24 MMP9 MTTP NFKB1 NPY2R NR1I2 NR3C2 P2RY12 PDE5A PDGFRA PRKCA PRKCD PRKCG PROS1 PSMD2 PTGIS PTH1R PTPN1 RAF1 RARB ROCK1 SCN10A SCN11A SCN5A SI SLC12A5 SLC23A2 SLC25A6 SLC7A11 SMOX SPHK1 SRC SST SSTR2 TACR3 TGM2 THRB TKT TLR2 TLR9 TNNC1 TNNC2 TOP1 TOP2B TTR TYMS UBA3 VIPR1 YES1

Column: pone.0116477.s017.docx-0-A_list_of_drug_target_genes_3
Caption: target genes corresponding to approved, in clinical trials or experimental drugs for human diseases (**S14 Table**)  A list of drug target genes.(DOCX)  Click here for additional data file
Genes (124): ADRA1B ADRB2 AGTR2 ALDH5A1 AOC3 APP AVPR2 BCL2L1 C4A C4B CAMLG CARTPT CBS CCN2 CDK7 CHD1 CHRNA4 CKB CKMT2 CNR1 COMT CSF1R CYSLTR1 DHFR DRD1 F11 F2R F8 FGF1 FGFR4 FLT4 FYN GABBR1 GABRA1 GABRA6 GABRB2 GABRG2 GABRP GABRQ GABRR1 GABRR2 GART GHR GLA GLP1R GLRA1 GLRA3 GLRB GPR119 GRIA1 GRIK1 HDAC2 HDAC3 HMGCR HPRT1 HRH2 HRH3 HSP90AA1 HTR1A HTR1B HTR2C HTR4 IFNAR1 IFNAR2 IFNGR2 IL13 IL17A IL6ST IL7R IL9 ITPR3 KCNE1 KCNQ2 KLKB1 LTA MAOA MAOB MAPK1 MAPK14 MARK3 MMUT MTNR1A MYB NPY1R NPY5R NQO2 NR3C1 NTSR1 PDE4D PDE8B PDGFRB PDXK PLA2G7 POLA1 PORCN PPARD PRKAA1 PRLR PTGER4 RAMP2 RXRB SERPIND1 SIRT5 SLC12A2 SLC25A4 SLC25A5 SLC44A4 SLC6A3 SLC6A8 SMS SNAP25 SOD1 SRD5A1 SSTR4 TAAR1 TLR3 TNF TPMT TUBB TUBB1 TUBE1 TUBG1 VEGFA XIAP

Column: pone.0116477.s017.docx-0-A_list_of_drug_target_genes_4
Caption: target genes corresponding to approved, in clinical trials or experimental drugs for human diseases (**S14 Table**)  A list of drug target genes.(DOCX)  Click here for additional data file
Genes (124): ABCB4 ACACB ACHE ADCY1 ADRA1A ADRB3 AKR1B1 AKR1D1 ALDH2 ALOX5AP ANGPT1 ANGPT2 APEX1 ATP6V1B2 BCL2L2 BLVRA BRAF CA1 CA2 CA3 CACNA2D1 CALCR CDK6 CHRM2 CHRNA2 CLU CPB2 CRHR2 CSF2RB CTSG CYP11B1 CYP2D6 CYP3A4 CYP51A1 CYSLTR2 DDC EDNRB EGFR EPHB4 ESR1 F10 F7 F9 FDFT1 FGFR1 FLT1 FLT3 FNTA GCK GHRHR GRM1 GRM3 GSR HCAR2 HCAR3 HDAC6 HDAC9 HGF HMOX1 HPD HSPB1 HTR2A IDO1 IFNGR1 IKBKB IL2RB IL6 IMPDH1 KCNH2 KCNK9 KCNQ3 LPL LTB4R MET MGAM MLNR MMP14 MMP16 MMP17 MYC NOS1 NOS3 NPC1L1 OPRK1 OPRM1 ORAI1 P2RX7 PDE10A PDE1C PDE7A PDE7B PIK3CG PLA2G1B PLAT PLG PNP POLB POLE POLE2 PPIA PRKAB1 PSMB1 PSMB5 PTGDR PTGER2 RAMP3 RRM2B SERPINE1 SLC18A1 SMO SQLE SSTR1 TBXAS1 TEP1 TNFRSF10A TNFRSF10B TNFSF11 TNFSF13B TPK1 TPP2 TRPA1 TXNRD1 VDAC3 VKORC1L1

Column: pone.0116477.s017.docx-0-A_list_of_drug_target_genes_5
Caption: target genes corresponding to approved, in clinical trials or experimental drugs for human diseases (**S14 Table**)  A list of drug target genes.(DOCX)  Click here for additional data file
Genes (123): ABCA1 ABCC2 ABCC8 ABL1 ADK ADORA2B ADRA2A ADRB1 AGRP AKR1C2 ALAD ALOX5 ANXA1 AURKB C5 CA7 CACNA1B CACNA1F CACNB2 CALCA CALY CCKBR CCL2 CD19 CDK1 CDK9 CES1 CETP CHRNA10 CHUK CNTFR CYP17A1 CYP26A1 DBH DDIT4 DGAT1 DHODH DPEP1 DRD4 EGFL7 EIF4EBP2 FBP1 FGFR2 GABBR2 GABRE GRIN1 GRIN3A HBB HTR7 IDE IL11RA IL2RA IL4R ITGAL ITGB1 JAK2 KCNJ11 KCNJ12 KCNMA1 KCNQ1 KIF11 LIPF MAPK12 MAPK3 MAPK8 MMP15 MMP2 MMP21 MMP26 MMP28 NFKB2 NOS2 NPR2 NQO1 NRP1 PDF PLAU PLK1 PNLIP POLE3 PPARA PPP3R2 PRKCB PRKCQ PTGS1 QPRT RET RFK RRM1 RXRA SCD SCNN1B SCNN1G SERPINF1 SHMT1 SIGMAR1 SIRT1 SLC12A3 SLC12A4 SLC18A2 SLC52A2 SLC5A2 SLC6A2 SLC6A4 STS SYK TACR2 TEK TH TLR4 TOP1MT TP53 TRPV1 TRPV3 TSPO TUBB3 TUBB4B TXN UGCG VAMP2 VDAC2 VKORC1 WEE1

Column: pone.0116477.s017.docx-0-A_list_of_drug_target_genes_6
Caption: target genes corresponding to approved, in clinical trials or experimental drugs for human diseases (**S14 Table**)  A list of drug target genes.(DOCX)  Click here for additional data file
Genes (123): ACAT1 ACE2 APOC3 ASIC1 ATP4A BACE1 BLVRB C1S C3 CACNA1A CACNA1C CACNB3 CALM3 CAT CCND1 CD22 CD3D CD3E CD3G CD4 CD70 CEACAM3 CFD CHEK1 CHRM1 CHRM4 CKM CPT1A DCPS DGAT2 DNMT1 DRD2 EGLN2 ELANE EPOR F2 FADS1 FADS2 FFAR1 FOLH1 FOLR2 FOLR3 FTH1 FTL FXYD2 GABRA3 GAMT GLRA2 GRIN2B GRIN2D GRIN3B GRM5 GRPR GUCY1A2 GUCY2C HPN HSPA8 HTR3A HTR3B ICAM1 IL18 INSR ITPR2 JAK3 KCNA1 KCNA5 KCNJ1 KCNJ5 KCNJ8 KCNN4 KISS1R M6PR MADCAM1 MMP1 MMP10 MMP12 MMP13 MMP20 MMP27 MMP3 MMP7 MMP8 MS4A1 MS4A2 MTNR1B NNMT P2RY2 PDE3A PDE4A PDE4C PGA3 PGR PLAUR PLIN3 PRDX5 PTGDR2 PTGER1 PTGIR PTPN6 PTPRS PYGM RYR1 SCN1B SCN2B SCN3B SCN4B SCNN1A SDHD SERPINB2 SLC22A11 SLC22A12 SLC22A6 SLC22A8 SLCO2B1 TBXA2R TLR7 TLR8 TPH1 TUBA1A TYR VAMP1 VDR VWF

Column: pone.0116477.s008.xlsx-Table_S5-Unnamed_3
Caption: that 13 risk SNPs showed cis-eQTL effects (p < 0.0016 and FDR < 0.5) (**S5 Table**)  cis-expression quantitative trait loci of colorectal cancer risk single nucleotide polymorphisms.(XLSX)  Click here for additional data file
Genes (11): BMP4 CCDC12 CCND2 CDC42SE2 CDKN1A CYCS DCBLD1 DIP2B LAMA5 SYNJ2 UTP23

Column: pone.0116477.s009.xlsx-Table_S6-Table_S6_Genes_prioritized_by_PubMed_text_mining
Caption: data obtained by PubMed text mining using GRAIL with gene-based p < 0.05 [14] (**S6 Table**)  Genes prioritized by PubMed text mining.(XLSX)  Click here for additional data file
Genes (83): ACTRT3 ASIC2 ATF1 ATOH1 BARX1 BMP2 BMP4 CAVIN2 CCDC12 CCDC190 CCND2 CDC42SE2 CDH1 CDH3 CDKN1A CDKN3 CFAP418 CTIF CYCS CYRIB DAAM1 DACT1 DCBLD1 DIP2B DUSP4 DYM EIF3H ELP6 FAAP24 GALNT8 GOPC GPATCH1 GPR143 GREM1 GSDMC HAO1 HINT1 HSD17B7 HSPA12A KIF9 KLHL18 LAMA5 LAMC1 LAMC2 LRRC31 LRRC34 LYRM7 MACROH2A1 MAN2A1 MYNN NABP1 NBEAL2 NDUFA9 OSBPL3 PITX1 POLD3 POU2AF2 POU5F1B PTH1R PTPN23 RGS4 RHPN2 ROS1 RPS21 SCAP SCG5 SERAC1 SETD2 SHROOM2 SLC22A2 SLC22A3 SMAD7 SPACA3 SPMIP4 SPMIP5 SYNJ2 TBC1D15 TBL1X TBX3 TIGAR TPH2 TRHDE UTP23

Column: pone.0116477.s010.xlsx-Table_S7-Table_S7_Genes_prioritized_by_protein-protein_interaction_network
Caption: genes were prioritized by PPI network using gene-based DAPPLE with p < 0.05 [15] (**S7 Table**)  Genes prioritized by protein-protein interaction network.(XLSX)  Click here for additional data file
Genes (48): ATF1 BMP2 BMP4 CAVIN2 CCDC12 CCND2 CDC42SE2 CDH1 CDH3 CDKN1A CDKN3 CYCS CYRIB DAAM1 DCBLD1 DUSP4 DYM EIF3H FAAP24 GOPC GPR143 GREM1 HINT1 HSD17B7 HSPA12A LAMA5 LAMC1 LAMC2 LIPT2 MYNN NDUFA9 OSBPL3 PITX1 POLD3 POU2AF2 PTH1R RGS4 RHPN2 ROS1 RPS21 SCG5 SETD2 SHROOM2 SLC22A3 SMAD7 SPMIP5 SYNJ2 TBL1X
